Paper: PMC9164190
Gene lists read by software from the paper's tables and supplementary files (Rummagene). Names were converted to human gene symbols, whatever the organism studied; row order is not kept.

Column: 18_2022_Article_4378.nxml--Gene_name
Caption: < 0.05 at which 49 proteins presented significantly different abundance levels (Fig. 1B; Table **2**)  Significantly different proteins from brain extracts identified with mass spectrometryPLGHSD17B11FGGFGBSERPIND1HRGPPAP2BIGHG2IGKCIGHG1GCCFBKNG1HPXIGHV3-35FGAIGHV1-18IGHV1-2SERPINF2IGHV1OR15-1IGHV3-74IGHV3OR15-7IGHV3-13IGHG4APOA2IGHV3-48APCSSERPINA6IGHV3-72HPRF2MIA3APOA1IGHV3-21S100A4IGHV3-11IGKV3D-11CRABP2HPIGKV3-20ITIH2CNN1CRIP1IGHV3-30-5COL14A1OLFML3DCNCOL6A2PRELP
Genes (31): F2 KNG1 GC HPX PLG HP FGB APOA1 FGG PLPP3 CRIP1 CNN1 SERPINA6 PRELP HPR COL6A2 HRG DCN ITIH2 APOA2 COL14A1 S100A4 CRABP2 FGA SERPINF2 SERPIND1 OLFML3 MIA3 CFB HSD17B11 APCS

Column: 18_2022_4378_MOESM14_ESM.xlsx-Table_S7-Unnamed_3
Caption: Supplementary file14 (XLSX 5081 KB)
Genes (1953): MEGF10 CTPS2 CPPED1 ELP1 CREG1 BAG5 WDR26 ICA1 STMN4 WDR47 TANC2 MINDY1 PAK2 ITGAM ASPRV1 SYNGAP1 TUBAL3 SNRPD2 UBE2Z NOVA2 KIF2A CELF2 MRPL13 CTSH RPL31 PTPRN RPS6KA2 CRPPA ARIH1 RPS17 GRIPAP1 TUBG2 H2AZ1 BCAS1 GDI2 RAB5C SLC8A1 GMPR SUCLA2 SEMA4B GTF2I ERC2 EPS15 AP2A2 DLG4 SYT5 C11orf68 RBFOX2 EXOC3 CAT H3-3A REEP1 VBP1 GNL1 HFE ALAD G3BP1 VPS36 SUMO2 MAPRE1 UGP2 ASPHD2 MFN2 TUBA3C DCAKD DMXL1 DNAJC6 TSPAN7 PSMD2 NOVA1 SCAMP1 CDH10 PCBD2 MEGF8 ITGB1 DHX15 RPS16 CSNK2A2 CDC42BPB RAB3B C12orf57 RRBP1 RPS9 TACO1 TNS3 LSM4 TMEM94 VPS51 KIAA1217 USP39 RPS26 RPP14 TXNDC17 HDHD2 SYT7 ENPP2 ILF3 YWHAH NEFH FAM234A PIN1 ACO1 SAE1 APLP1 SVOP UBE2L3 RAB6C HTT PHKA1 PIK3R4 PNMA2 SRSF2 GNPDA1 ITGB8 AGPAT1 TUBG1 RBP1 SIRT2 H2BC21 LIN7A TTLL12 PMPCA FARP1 EDIL3 DPYSL5 HNRNPA2B1 RAB24 PANK4 GLOD4 DIAPH1 DAGLA RBP7 CAMK1 ABCF1 CORO1A EFR3A ATXN10 CSDE1 C4A RAB8B TRAPPC11 GATD3 SULT1A1 SAFB2 KCTD16 TOMM70 FGG GDAP1 TMX3 GNB2 DMXL2 NHLRC2 SNRPN DDRGK1 XPNPEP1 H1-0 DNAJB6 ULK3 RRAS2 TECPR1 COMMD3 CAMKK1 KIF21A CAMK2B BPNT1 H3C1 EFR3B NTRK3 LYN TOP2B CLPB APOO NPTX2 EPHB3 DERA RPL36AL LONP1 AGPAT3 NPC2 ENDOD1 LIPE HRG TPD52L2 VGF RETREG2 NF1 SDR39U1 UCHL5 KCNC1 BCR LMNA TUSC2 C6orf136 RPS18 BRAF CUTC ADGRB1 GFM1 SPTB PDK2 DIRAS1 SYT1 MTSS2 VPS33A RIMBP2 USP46 PAICS TBXAS1 PTRHD1 PRKAB1 SPTBN2 EPHB6 NUP205 PALM RFTN1 ADCY9 TMEM87A ATP2B4 NEDD4L SEC13 MSN RPS27L TNPO2 PURA DNM3 HEPACAM GNAZ CASKIN1 FSD1 TMED5 ENPP4 TRA2B ITPKA IPO9 HSPA8 ILK NRXN3 VAC14 FLOT2 GET1 DDT LZIC VTA1 SEMA7A RPN2 CCDC25 TAX1BP3 LPCAT4 C2CD2L HDDC2 MAP4 MAP2K2 CAPN1 PEBP1 USP10 SNTB2 BRI3BP RTN4IP1 SH3PXD2B SDF2 ACAN RHOA OMG C7 MOXD1 UBR1 MROH1 CLVS1 HOMER1 MTAP MAP2 ABHD6 GTF2F2 WDR13 KCNMA1 DYNC1I1 PGAM2 ACYP2 TRIO ADAR PIN4 TAMM41 GNG12 RPL34 POMGNT2 PSPH GSTZ1 PGLS RPS8 BTD GC PRKCB PLAA KCNIP4 TTC7B ROGDI SHANK3 CYTH1 PDPK1 MLF2 XRCC6 MARK1 CFB CPQ NUDT1 CAVIN1 RAB9B L3HYPDH SLC7A14 CNNM2 ESYT2 CACNA1A ATL1 ARL2 EIF2B1 CES1 CIAPIN1 CHI3L1 ATL2 HNRNPUL2 BMERB1 GABRB2 RPS27 GMDS MAP2K6 GPD1 NPEPL1 GRIN1 MPST FKBP8 CD47 RPS4X GYS1 FIBP CD55 SRP68 CYRIA MOBP XPO1 SCN2A FERMT2 EMC1 LGALS3BP ABCA8 BTN2A1 TKT MAP4K4 VAMP2 FMR1 FSD1L SORBS2 ALDH9A1 ARHGAP26 SNRPE MYO1C LMNB1 GID8 MRPL1 ARF6 GSK3B OPHN1 SLC1A2 RPL35A UBE4A MACROH2A1 POMK POR CADM4 RALBP1 FAM171A2 CKB IDH1 HDLBP DGKI A2M SMPD3 PSMA1 MRPL44 VPS33B CACNB2 APP CEP170B JUP GRB2 SRSF4 MYG1 CC2D1A MYO1B STIP1 PRRT3 STMN2 BOLA2 CSF1R GTPBP1 ACSL3 ATAD1 KALRN ITIH1 UGT8 GBP1 PGD SARNP FNTA RAB27B SCRN3 SRSF6 RALGAPB CD2AP ENPP6 MARK2 TSNAX RPL18A COQ10B KIFAP3 RDH13 MFSD6 BRSK2 MOG CARMIL1 SNX27 NBEA ALCAM XRCC5 PIK3C3 CDC50A UBL3 CTNNA2 SH3BGRL ECHDC1 FEN1 CLTC LRRC20 STRIP1 RAPGEF2 MADD SLC6A17 NUCKS1 SMAP1 ANK3 DCUN1D1 DDX3Y WDFY1 RNASE1 SRM SEL1L CAP2 MTCH1 CHMP4B PIP5K1C B3GLCT MRPL3 SORD FBXL20 SERPINB1 RALGAPA1 APPL2 SCYL2 SNAP25 SKIC2 ABLIM2 EXOC8 EIF4G2 PSMB8 ACY1 H2AZ2 SIRT3 HUWE1 C2CD2 RPL17 CAMKK2 ANXA4 FDX2 FGA RAB10 PNP KIF3A MPP7 RPL7 LMAN1 ALS2 NHERF1 PKM KPNB1 BAX FGB MBNL1 MFF GUCY1B1 ELAVL4 SEC23IP PGM2L1 CDV3 JCHAIN DDR1 HCFC1 SUCLG1 TUFM CDK5RAP3 GNG4 ATG3 CAMK4 SNX30 ENTPD3 MAP7D2 ATCAY PRDX6 LRPPRC TTPAL KIF5B CPNE8 CHMP1B RGS7BP IPO7 EPM2AIP1 MLEC PDE1B KIF3B GNAO1 ADCY2 CARHSP1 ERMN RBFOX3 GRM5 CLVS2 NRN1 ENOPH1 PLS3 PHAF1 LTA4H PYCR3 ADH5 PYCARD AIMP2 PPP1R11 PGM2 PGAM5 ANKS1B BNIP2 NAPEPLD IMPA1 SLC25A18 NOMO2 AP2B1 ARFGEF1 PRKAR1B CSNK2B NELL2 H4C1 SH2D5 RAB21 RAB15 BMPR2 PRPF8 RGS17 ISCA1 KIFBP C2 LAMP1 COPG1 ANKFY1 TTYH3 GSTO1 MARCKSL1 PPM1B RDH14 GAMT TBC1D10B FNTB MAT2A ISCA2 FAF2 CTSZ MAT2B BKGD FLNB HADHA RPS29 ATP2B3 COPG2 VPS26B MTMR9 RUNDC3A PLEKHO2 AP3D1 AK2 ADAM10 CD38 TMLHE EIF4A2 TUBA1A GPRC5B ATG4B GRHPR CACNB3 FAM107B ACSBG1 PLS1 RCN1 NT5C LANCL1 GAB1 SERPINB8 RAP1B EDF1 PRUNE1 PLEKHB1 RO60 HSPA4L ARFIP2 NUP58 RAP1GAP VPS50 RAB3A L1CAM CLCN3 PTPRE SEC23A NMNAT1 NCS1 PGRMC1 BPHL PPM1E HNRNPA3 CP VPS35 SCAI EIF3D RPL4 RCAN1 G6PD TRIM9 SLC41A3 LRPAP1 SPP1 RFTN2 VPS18 RAB5B SPART UBE2K B4GAT1 TIMM44 ARHGAP5 ZDHHC5 CCDC177 NEFM FBXL15 RPS13 RABIF PLXNB1 QDPR ARHGDIB HTATIP2 LYPLA2 NENF ATP6V0D2 DLAT TUBB4A APIP GET4 AKR7A2 TSN BCKDK VCAN EIF3J CLDND1 SAMM50 PDCL3 HSPA4 MRPS6 HNRNPU CA14 KPNA4 RPL18 MIF RPL7A SNRPA FLOT1 PTMA OCRL EHD1 DNPEP CUTA GM2A FLII CRELD1 IQGAP1 TUBB2A FBXO2 ZYG11B PPIP5K1 AHCY SNX4 SLC17A7 FN3KRP SEC16A SYT3 PPP6R3 DNAJC19 MPP2 ABHD16A ACTR3B SLC4A10 EFEMP1 SLC6A1 ELOB ORM1 NPTN NEB UBE2M FAM234B CPNE3 MBOAT7 GABRG2 CD82 ANXA7 EIF2AK2 AARS1 AGO2 UAP1L1 RPS14 SACM1L KDSR RPL32 CNTN2 IDH3A SLC30A3 AAMDC GET3 IQSEC2 TUBB8 SRP72 SCN2B NFS1 GALC FBXO21 CAMSAP3 KCMF1 PIR CADM1 MAST1 FKBP1B PRPS2 EPB41L3 FLNC UFL1 KIAA1549L ITPR3 ITSN2 TIPE3 RNPS1 PIP4P1 WASHC5 REXO2 ANKMY2 RPTOR MRPL37 CAMLG IARS2 TWF1 XPNPEP3 GNPDA2 COQ5 SHROOM2 COPA NUTF2 GFAP WDR37 ORM2 SIAE QKI MRPS27 DDAH2 DLG3 BCAN SLK PTGR3 RNH1 STRN4 DIRAS2 INPP4A COTL1 CACNA1B ASPNAT CFL1 CACNB4 LAP3 SELENOW PRKAA1 PABPC1 BSN CIB1 RPE CD81 STIM1 EIF3K ARHGAP35 AP3B1 HAPLN2 RIC8A PDK3 YBX1 PLXNA3 NECAP1 VPS35L SRA1 OPA1 RABEP1 RPL26 SURF4 CSNK2A1 RANBP6 G3BP2 ISOC1 MT1E RPL10 GAD1 CTNNB1 EPHA4 CHMP7 SMYD5 KCTD8 NCKIPSD TRAPPC2L EPRS1 LRRTM4 EXOC1 GSS LNPEP PRKCG PSMC5 HINT3 BAG6 AMBP MOSPD2 RPS3 NPTXR GAK SUMO3 UBAP2L RAB6A AIF1L USP47 FTL RPL35 EHD4 COQ7 TPI1 SERPINF1 MINDY3 EXTL2 EHD3 DGKA PPP1R14A PPP2R5E S100A11 TTC39C WNK1 ARL15 VPS16 MESD ARFGAP2 ARPC1B CFI HNRNPR NAXE CAMK2A PURG SERPINA6 PLLP PTPN11 RPS15 ADK PCSK1N CA2 COQ9 ATP2C1 LARS1 MTFR1L CCDC124 PTPRS BDH2 RTN3 RDX BRSK1 NUDT9 STRN3 FBLN1 APEH USP11 KCND3 VTI1B TUBB6 PFAS HMGCS1 PSMD14 GRIA4 ARFIP1 ACTL6B RANBP1 RPH3A WASHC4 EIF1 SCN8A TNPO1 ATP2B2 HP1BP3 CFH CPM CBX1 TAGLN2 ARHGAP23 IARS1 DPP3 THTPA PDE2A WDR44 SRR CELF1 SF3A1 ARCN1 TBC1D9B CORO2B HSPA12B SNTA1 MAPK9 DMD SCYL1 GNS HPCAL1 STX16 SKIC8 ATPAF1 CHMP2A SEC31A SLC12A6 RPL37A PABPN1 GRM7 NUDCD1 KLK6 PLXNA4 DCLK2 ADGRL1 SRSF1 PTPRA MTHFD1 KHSRP TWF2 TSPAN8 AGFG1 TIMM50 SNRNP70 EPN2 CAST HNRNPH1 CFHR1 SRGAP3 AP3B2 LMO7 DCTN1 IRGQ ADGRL3 GGPS1 F8A1 ITGA2 BLMH GRIA1 APEX1 JAM3 AMER2 CALCOCO1 DYNLT1 ADO RGN TST PGM3 DNM1 MACF1 RPL19 PGM1 KIF21B FBXO41 TALDO1 PTPN23 SMS USP5 TPRG1L RPS27A H2AX PSMC1 C5 PLXNA1 ST13 RPL24 APOL2 APOD ZZEF1 WDR7 RASA2 RCN2 C4B BAIAP2 FARSB PSIP1 PRMT8 ADGRL2 HSP90AB1 VPS26A RUFY3 ATP8A2 USP24 COPE SHC3 BIN1 PREX1 COMMD1 PRKAG1 HSPA2 PLXNA2 PLCL2 MAP7 ICAM5 TRA2A ATP6V0D1 KPNA1 WDR1 GRIA2 RBBP9 DPP6 ITIH4 SCN3B PTK2B TRIM36 NDUFAF4 PCSK1 RNPEP ATP9A NPC1 EIF4G3 C4BPA C9 PFN1 TUBB4B SMAP2 PTPMT1 GNG2 ATP2B1 MYO1D FABP3 ESYT1 PLAAT3 PSD3 PSMA6 KYAT1 BSCL2 UBAC1 HNRNPLL TIAM2 ARHGEF6 SLC7A8 ACOT9 SEC22B ATP2A2 C3 ITPR1 PLXNC1 AARSD1 RAB3C RBSN PITHD1 PARP4 SYNM VPS13A NSF PPFIA3 THYN1 PHYHIP TUBA4A ANP32B RAB11FIP5 CYRIB RPL8 HPX RAB37 PSMC6 IDH3G GABBR2 DDX46 HSD11B1 SAFB METAP1 NUDT5 GNG10 NIF3L1 PSMB9 SLC4A8 HSPA13 PRKAA2 GAD2 MTX3 NRGN UBE2V1 ITIH3 PPAT HEATR5B FBXL16 HNRNPA0 LAMP5 HAPLN4 CHN1 LGI3 TRHDE ITPR2 CLTCL1 PXK NEDD8 CLTB TTYH2 PANX1 SYT2 CHMP6 LSM2 DNAJA2 NOMO1 NECAP2 ADCY1 SYNPO CDK14 PSD ARSA EXOG RAB5A PPCS EPHA5 HDGFL2 BRINP2 MT2A CFL2 HDDC3 ALDH16A1 PCLO SRSF9 DNAJB4 MRPL15 PEX14 DHX30 VAMP1 LRRC40 NONO SCN1B USP9X CD44 PSMD13 GABRB3 NCK2 TPPP3 STX6 NCLN HMGN2 TCEA1 STMN1 COPB1 UBXN6 PTGDS DBN1 AGT RPLP1 RTCA ACSL1 COQ6 UFD1 SLC27A1 OSBPL8 OGFRL1 MAP2K4 RPS24 RPS6KA1 PRODH CNDP2 TPR FMN2 APBB1 SNRPD3 PDGFRB KIF1A TARS3 MICU1 SLC44A2 RPL12 MYO6 VAT1 PADI2 DENND4B WIPI2 SYP EXOC7 MRPL39 TECPR2 CRK DGKZ MT-CO1 RHEB APOC1 NPDC1 SBDS SHANK2 S100B GABRB1 KNG1 GBE1 ADA ASAP2 SARS2 SLC4A7 HCN4 CEP170 EXOC2 SYN2 MDH1 VAMP7 CNR1 RPL27 PPME1 DAAM1 OXCT1 ARPC5 PRKAR2B MAPK10 COPB2 MAST3 AP3M2 KIAA0930 HMGN3 ASL CPEB3 CACNB1 RHOT1 GPR158 PTGR2 CCDC22 NT5C2 CPNE2 STRBP RGS6 RUSF1 LRFN5 FBL GUK1 BTN3A3 FDPS AQP4 TRAPPC10 FN3K SLC4A4 LSM3 TKFC DDX3X RNF13 RNASET2 CADPS RAP2A DNM1L DAB2IP COX7A2L FAM131B GYG1 SCFD1 RPL14 MICAL3 CDS1 RETREG3 CAP1 SLC17A6 APRT TLN2 ASAH1 PSAT1 RANBP3 SSBP1 STX1B PFDN4 ASTN1 PRPSAP2 SLC8A2 ARFGEF3 TUBB3 OGT ACAA1 SCN1A AP1M1 SCLY PITPNC1 SERPINB9 TRIM32 AP1G1 TYMP ALYREF MYO5A ACY3 TUBB GDI1 SLC2A13 EZR ELAVL2 HCN1 AP1B1 TARDBP PEX11B FNBP1 GRPEL1 DDX1 HYCC2 PRKRA SMPD1 DNAJA1 P2RX7 REPS1 TRAPPC5 SKIC3 PSME1 LCP1 PICALM MOB1B HSPA12A AGAP2 AMPD3 HECTD4 ACACA AKR1B1 MYO18A MT1F PPP1R12B RPL28 MPP3 PAXX GBF1 AZGP1 GSN ACTN1 SDHAF4 RAB39B YWHAB GGA3 SYNGR3 LARP1 SYNGR1 EXOC5 KARS1 ESD MVP CNDP1 GMPPB CEP41 RPL27A ACSL6 HPCA ATG5 ATP6AP2 OGDH PRDX1 JOSD2 CDKN1B MVB12B TXN CAVIN2 GORASP2 IGSF1 PIP4K2A WDR17 COX7C SH3GLB2 ICOSLG RPL23A STXBP5 CTBP1 SNAP29 CRABP1 AQP1 ECM1 PDCD5 NCEH1 MTOR AFM GLDN ATG4C SRGAP2B CD5L NFU1 VTI1A H2AC6 ERC1 TAB1 DKK3 TF RGS7 SERPING1 HMGB2 HNRNPA1 RABGEF1 RHOG NAPB DNAJB1 CHP1 NINJ2 PACS1 FXR1 HYOU1 DPYSL2 GNG3 FPGT EMD MRPS2 DDX5 ARHGEF2 HNRNPM CCAR1 IGLL5 CAB39 DYNC1H1 AGK EIF5 PARK7 AP2M1 TJP2 RAB3GAP2 ARFGAP1 GLS CAPRIN1 RPL21 MAG PDXK FXR2 TNIK MRPS30 LACTB2 EML1 SNPH VPS13C KATNB1 PSMC2 CLCN6 CRABP2 CLDN11 CAMK1D PFDN1 AVL9 CORO2A CPNE5 DGKB USP7 PPP2R1A LYSMD1 ADPRS SORCS2 RDH11 TFAM MAN2B1 APCS PEX5L EIF4G1 HNMT AKR1C2 SLC12A5 RAP1GAP2 SEPSECS CD99 HP PRKDC DDHD1 ANXA5 GIT1 KIAA0513 RAB3GAP1 VPS29 ITGB2 TNPO3 DRG1 FSCN1 C1orf198 MCAM IDH3B DNAJC5 MINK1 TESC SCO1 AP2A1 SYNE1 MON1B UBA5 SLC25A22 BCAS3 CNTNAP5 MBP SUB1 NRIP2 APBA2 CCDC136 SRRT LUZP1 LPCAT1 AFG3L2 PBLD TRAP1 ANK1 GAA H2AC18 CAMK2G SRPRB SV2B MPRIP NIBAN2 HDGF MTRES1 C1R ARFGEF2 PDP1 SLC32A1 PEPD SYNPR ANLN PAIP1 DBNL MYEF2 CA5B VPS11 LPGAT1 RAP2C SH3KBP1 GUSB GOLGA7 SLC6A7 TAOK1 PPFIA2 H3-7 AGA DBI PFDN2 MICOS13 S100A16 STK32C CLIC4 SBF1 NRBP2 AIDA BSDC1 ASPA DIP2B GAPDH GNG13 GRK3 CACNG8 RPL30 SYN1 PGP TUBB2B STUB1 RPL15 FMNL2 ARHGAP21 RIMS1 YES1 GUCY1A2 CPT1A NDRG1 MT1X SLC44A1 MAL2 TRAPPC9 GRM3 CYB5R2 TMEM163 GABRA3 AP3S1 RCC2 MAP2K1 MTCL3 CAB39L SART3 CA3 PTPRZ1 C8G RPLP2 UPF1 SERPINB6 PPP2R5C STX2 AHNAK2 FAM241B HSPB8 RAB31 RPS23 PTER RPL13 STK38L CPD SLC9A6 TSPAN15 SLC27A4 SKP1 CAPG ERGIC1 PTGES3 EGFR ETF1 DNAJA4 INPP5A FARSA PLXDC2 GCA SYN3 ROBO2 PFKP MEMO1 STAT1 DARS2 HPCAL4 TARS1 NUDT14 RIDA IST1 PIP4K2C OPA3 SYT12 PZP MARK4 PRKAB2 IQSEC1 IGSF8 ECPAS CLCN4 SNRPD1 LRSAM1 SLC1A4 AP1S1 RPL36 EEF1E1 FAM171B FKBP3 DOCK3 H2BC13 ITSN1 RAD23A RCAN2 SNRNP200 WDR45B UNC13A SPOCK1 PPP6R2 EVI2A ERI3 HOMER2 DCX FOCAD PLEKHA1 ECH1 WASF2 RALY HNRNPH3 GLTP MRPL46 GABRA2 PMVK CSRP1 PPP1R9B TTC38 RAB3D SIRT5 EXOC6B FUNDC1 FAM114A2 PPIF LPP TRMT10C RASGRF2 FGF1 SLC39A10 PAM16 PSMA3 RPLP0 STX1A SLC60A1 DDX17 RPS6 GRIN2A FTH1 LIN7B NOS1 PSMC4 GRK2 RARS1 RANBP9 MAPK8IP3 RASAL1 CDC42EP1 CD9 CLPTM1 SCP2 LIPA PLCD1 PSMD5 VPS52 ACTL6A SRC PTPRN2 PLCD3 RPL23 ABR MACROH2A2 ARHGAP1 MAP1S DCTD PHACTR1 GGT7 PITPNB WDR82 DPYSL3 SRGAP2 RPS3A NDUFAF6 UBC RPS19 LHPP QNG1 FOLH1 ATP6V0A1 AGO3 BRINP1 NRXN1 TPPP CD109 TUBA8 YWHAG PNPLA6 RAB8A ITIH2 CIT CBR1 CHMP2B ALDH7A1 PI4KA NLGN1 TUBB1 TBCA MT3 RPL13A NUDT4 NUDT12 PPP1R9A NUP93 TRIM28 CRYL1 TERF2IP NGEF HACE1 CDK5 GABBR1 ARMCX3 SH3BGRL3 NDUFAF3 NT5DC1 PPP2R5B OPTN SCAMP3 PRUNE2 SGSM1 LOC102724971 PDAP1 STK39 GGCT GMPR2 APBA1 STXBP5L MACROD1 MRPL53 MPP1 AKAP5 SLC22A17 NEO1 EWSR1 HERC4 STXBP1 SERPINA3 ATAT1 ERLEC1 MTMR1 ANXA6 H3C15 SV2A FCHO2 EHD2 LDB3 RAB35 ALDH1A1 RAD23B PSMD1 GIT2 NRBP1 C2CD5 TUBA1B HNRNPF ARHGAP44 ARHGEF7 HDAC11 RP2 FHIT RPL6 MAP6D1 PPP6C GLIPR2 TBCD GDAP1L1 DOCK5 SHMT2 MMS19 C1QL3 STAT3 ATP6AP1 RBP4 PTPRT RPL3 RBKS VPS53 PMP2 CSE1L CARNS1 RELCH HECTD3 STK24 EPB41L1 RFK DYNC1LI1 PICK1 CDK18 SAMHD1 HMOX2 PHKB PRKCE MATR3 MGLL EFHD1 U2AF1 TPP2 INPP1 KLKB1 DNAJB11 DPH5 DHRS7B WBP2 RPS2 REEP2 THOP1 PRKCD TMX4 CMTM5 HEBP1 JMJD7 TCP11L1 HIGD1A RPS11 PRDX4 HSD17B4 C1S DHX9 NLGN2 PACSIN3 HYI CLUH RPS6KA3 GRIA3 COASY PDE4D OGDHL PCNP DNM2 FYN NLGN4X ANP32A EIPR1 CHMP4A ATP8A1 ASAP1 GRM2 GSTP1 FABP5 COXFA4 CBX5 RPL10A DOC2A AIFM3 PPP2R5D LAMP2 PCDH1 RYR2 CKAP4 TNC OTUB1 TPD52 CAMK2D CCDC92 EIF4B ADSS1 GABRA1 AAK1 HMGB1 HNRNPH2 OPALIN AP3M1 H2BC12 PRKAG2 NACAD HPR KPNA6 PLP1 ACTN2 TTC1 P2RY12 UBR4 DCLK1 ANK2 PPIL1 CADPS2 SCAMP5 TSC2 AK5 TXNRD2 AGO1 TBC1D17 CAMKV DLGAP1 RAP1A EPHB2 B2M CPNE9 GNB5 PRKCA PPFIA4 PSMD9 PTPRC MBNL2 PURB LRRC73 PSMD3 UBA2 SVIP PLIN3 GCN1 LMBRD2 PRKACB TMOD1 RPL29 CTNND1 CNP VPS45

Column: 18_2022_4378_MOESM14_ESM.xlsx-Table_S10-Supplementary_Table_10_Enriched_proteins_from_supervised_machine_learning_calculations
Caption: Supplementary file14 (XLSX 5081 KB)
Genes (30): MIA3 RPS25 PUM3 NCEH1 ITGB2 VPS37C PPP4C RAB27B PLPP3 GCA PTPRF PCSK1 VGF FGG TMEM222 ADAM9 APOA2 FBXO3 SRPK2 P2RY12 CPSF7 CORO6 RAN SLC1A2 SEC61G HSD17B11 RPL11 NPTX2 CTIF GPT2

Column: 18_2022_4378_MOESM14_ESM.xlsx-Table_S12-Unnamed_1
Caption: Supplementary file14 (XLSX 5081 KB)
Genes (258): CPLX2 MBP GLUL ALB SNCA PURA SERPINA1 HNRNPK L1CAM LDHA CAMK2A HADHA VAMP2 SNCG RPL14 MAP2 RPL22 ACTG1 HAPLN2 GRN H1-2 DPP6 CCT7 SIRPA TUBA4A RPL35 TUBA1B SNAP25 AHCY CALML5 SEPTIN7 PFKM NAPB RBPJ HBA1 NUCLEOLIN NAPG DEFA3 NSF PLP1 C3 PYGB INA ATP2B2 NPTN CNTN1 DSG1 RAB1B TMSB4X RPL13 TUBB4A BASP1 NME1 EPB41L3 MARCKSL1 ATP1B1 LGALS1 RPL3 HSPD1 CCT6A C1QC SV2A DNM1 KRT16 HNRNPD PRDX6 YWHAQ THY1 TPI1 CKB ATP5F1A SYN2 ATP5PB PRDX1 ADAM23 PARK7 YWHAB TKT FGB SYN1 MARCKS TMED10 MAP1A CEND1 NFASC CADM3 SPTBN1 TUBB4B CCT4 SH3GL2 DYNLL2 C4BPA STX1A FTH1 PRDX5 FCER1G COX5A RPL27 RPL12 HSPA1B HSPA9 EIF5A STXBP1 GNAO1 HSPA2 FLNA NEFH APOE KRAS TPD52 EZR BIN1 GNB1 GAPDH STX1B PHGDH KRT1 A2M SPTAN1 ATP5ME DCTN2 OMG GFAP TPP1 NCAM2 RPL6 LMNA HSPB1 PLEC FGA ATP6V1H ATP1A1 PPT1 ADD2 VCAN EEF1D PGAM1 PPIA RAB3A SLC25A5 RPL8 NDUFA2 ATP5F1B UQCRC2 EPB41L1 HSPA8 BCAN GAP43 HSP90AA1 RPS23 VIM TNR ANK2 DLD SSBP1 H2AC14 PGAM5 HSP90AB1 RPS19 PDIA3 KRT9 RPS7 TUBB2A ATP5PF PFKP HBB MAP1B ATP6V1D H4C1 HP C4B SNCB PKM PCSK1N ATP6V1E1 ATP5F1C IGSF8 ATP5PD ALDOA CFL1 CCT2 TPPP NEFM HNRNPA2B1 PDHX IDH3B IGLL1 H1-0 RPS27A SLC25A11 CLTC C1QA ENO1 H2AZ2 CADM2 EEF2 ATP5PO ATP6V1G2 HSPA6 TUBB HAPLN4 PAICS RPS20 WDR1 YWHAH FGG GSTP1 RPS18 NCAM1 CLU SYT1 PGK1 TMSB10 ATP6V1B2 CNP C1QB YWHAZ DLAT HSPA5 NCEH1 RPS12 DYNC1H1 RPS2 GNB2 COX5B CCT8 FCGR1A CRMP1 RAB2A NCAN ADD1 RAN TUBA1A DPYSL2 RPL23A ATP1A3 YWHAE ACTB RPL10A RHOB RAB6B CRYAB KRT10 ATP1B2 DCD NEFL ANXA2 RPS16 ATP6V1A ATP1A2 SEPTIN5 HADHB YWHAG TUBB3 CSTB FARSA RPL31 GNG2

Column: 18_2022_4378_MOESM14_ESM.xlsx-Table_S13-Unnamed_2
Caption: Supplementary file14 (XLSX 5081 KB)
Genes (143): GPLD1 CTSD TIMP2 CLU CLEC11A SERPINA7 PROS1 TMSB10 ITM2B APOA4 C2 MFAP4 VSIG4 HSP90AA1 ALB NRXN1 CTSS CCN2 LGALS3BP ANXA1 PLD3 BTD PI16 SLPI BCAM ORM1 YWHAE EIF4G3 AFM APOD ZG16B SERPING1 NPY SPOCK3 DSP CSF1R CFI EEF1A1 FGFR1 FGB LRG1 A1BG IGSF1 RARRES2 SERPINB3 KLK11 SAA1 C1QTNF3 CNDP1 PNOC HP CD99L2 IGLL1 ECM2 CGREF1 C5 C9 CFH EPHA4 COL1A1 OMG TF IGFBP5 CALB1 NID1 SOD3 FGFR2 GSN PODXL2 FGG MAP4 RNASE4 SIGLEC16 HSPG2 L1CAM FRRS1L LCN2 NSG1 AP2B1 CBLN1 FBLN1 CHIT1 EZR PIP MANSC1 SERPINA1 C8B EFEMP2 PRELP CPN2 LOC102724971 CDH6 AMBP EFEMP1 GOLGB1 KLKB1 CLTC TAFA2 COL6A3 GSTP1 SELENOP GC SERPINA3 PLG THBS2 APOH DHX15 PTPRN FGA AZGP1 SST CHGB IGFBP6 IGFBP3 IGF2 SERPINC1 RBP4 NRXN3 VGF ROBO1 HRG GSR FMOD ANG LUM OAF AGT NCAM2 LAMP1 MGP MSLN CFHR1 HPX NPM1 C6 EGFR PVALB PRG4 EPPK1 FCGR2A IGFBP2 ADA2 CHGA

Column: 18_2022_4378_MOESM14_ESM.xlsx-Table_S14-Unnamed_2
Caption: Supplementary file14 (XLSX 5081 KB)
Genes (108): SEMG1 SFTPD H1-4 PLXDC2 CD5 SPINT1 C5 THAP4 PGK1 YWHAB PECAM1 CAPG CDH3 SERPINB8 PLEC OSCAR CFB ANXA6 GFRA2 VCP GFAP IGFBP6 HNRNPU HLA-DRB1 MYH9 METRN SERPINB2 ANGPTL7 CSRP1 CST4 NPM1 IGFBP4 DRAXIN FMNL1 HLA-DQB1 WFDC1 KRTAP11-1 SERPINE2 S100A10 ACTN4 FBLN2 METRNL TPSB2 CANT1 EIF6 CBR3 PAFAH1B2 ADAMDEC1 PIP HLA-B PTPRC PDGFD LTBP4 RRM1 TAGLN2 HBB FCGBP HBA1 IBSP FBLN5 SERPINA5 C1RL BCAM HSP90AB1 F9 GHRL DSP CALML3 SNAP23 SOD3 HNRNPA1 RAB7A BDNF CADM4 ARHGDIA CRABP1 CAT HRG GNB1 ITIH2 MFAP2 CD74 EHD1 CLIC1 STMN1 KRT18 DCN MFAP5 JCHAIN ACTB HSP90AA1 GNRH1 FABP5 SERPINB7 C4A IFI30 GNG12 MIA HLA-A QSOX1 SAA2 F13A1 PRDX1 HARS1 VWA1 CEMIP TNXB EHD4

Column: 18_2022_4378_MOESM14_ESM.xlsx-Table_S15-Unnamed_2
Caption: Supplementary file14 (XLSX 5081 KB)
Genes (264): CLSTN1 CLSTN3 TUBB CSF1R TMSB4X OPCML NELL2 PAPPA2 ENPP4 FCN2 SEZ6L APOC4 NPPC CALR EGFR ADAM11 LCAT SPINT2 CSPG5 NICOL1 GALNT1 SIRPA HSP90AA1 PRDX6 MANBA ATP6AP1 MMP2 SFRP4 CD320 THY1 NEGR1 SERPINA6 PSMA7 HNRNPU CHGB TMEM132A CD99L2 RTN4RL2 CCK L1CAM ADAM22 P4HB NTM QDPR GGH TGFBR3 PIK3IP1 RECK MSLN CHRD CHGA SPOCK1 SEZ6 MAN2B1 LMNA HSP90B1 FAT2 EDIL3 CACNA2D2 TIMP1 HP CHI3L1 ITIH5 ATP1B2 GFRA2 SPARCL1 EFNA3 CCT3 PNOC CNTFR DNER TIMP3 VCAM1 DEFA1 SERPINF1 GSN SLPI NCAN GPM6A STC2 EFNA1 SHBG MUC5AC GALNT7 F13B CFD EIF4A1 GPR158 NRCAM ITM2B CST3 H2BC17 TGOLN2 HSPA8 NLGN2 PCDH10 PCSK2 NPC2 RTN4R NCAM1 CLCNKB CALM1 ZP2 CTSO GSTP1 SVEP1 ADGRL3 PSAP LDHB NRXN3 CGREF1 MASP1 PAM ADAMDEC1 HS6ST3 AGRN QSOX1 PEBP1 FSTL4 FAM3C CHL1 RNASE1 CADM2 SLC3A2 MGAT2 AGA ENPP2 PTPRS PVR GM2A OLFM1 LY96 KPRP ADIPOQ LAMC3 ADAM10 CADM3 AKAP9 F5 FSTL1 PTPRD LY6H ENPP5 SPOCK2 APLP2 APP SULF2 GALNT15 CACNA2D3 CSF1 COL3A1 PROC BPNT2 B4GALT1 CPE CDH4 ISLR C16orf89 CNTN4 BLTP2 KLK6 CDH15 EFNB2 TMEM132D CDH2 CAMK2G SST CPQ HBG1 CDH13 EFCAB14 SDF4 RPS4X CTSD NRXN2 ANXA1 SERPING1 EMILIN2 GOT2 LSAMP MGAT5 THBS2 CNTN3 MINPP1 CTSB FCN1 SEZ6L2 RGMB NPTX1 PRRT3 CDH6 CA11 MANSC1 LOC102724971 SOD1 QPCT C1QTNF3 ADAM17 PCMT1 DIPK2B CANT1 DES CNDP1 IGSF21 SOD2 CRTAC1 NPDC1 PDGFB CFHR4 PENK GPR37 B2M HPRT1 SELENBP1 CAMK2B CDH8 CBLN3 VSTM2A PLXDC2 APLP1 GOLM1 CNTNAP4 PTPRG HEXA GALNT10 ADGRB2 SEMA3B LY75 ICOSLG C1RL IGF2R PODXL2 ENPP6 CXCL16 LRRC4B PKDREJ C1QTNF1 BGN KIAA0319L CACNA2D1 COL4A2 VSTM2B OMD ALCAM EXTL2 UBA1 RTBDN CADM4 NBL1 PLA2G7 CLEC3B FOLR1 PTGDS BLMH RELN CYCS POMGNT1 CNTNAP2 COLEC12 NPEPPS PCDHGC5 MET SPARC PCDHAC2
